Paper: PMC11019131
Source: Rummagene, which extracts columns of genes from supplementary tables. Genes are given as human symbols even where the study used another organism, and not in the table's order.

Column: ACEL-23-e14098-s003.xlsx-All_prot__report_ion_intensity-T_Gene_names
Genes (1811): CPT1B RNH1 FAM162A PALMD COPS6 GLRX ATP6V1A DDI2 S100A6 PHPT1 SYNM DIP2C HDHD5 PRKDC ME2 HSD17B10 ATP5PD ANK2 CLPTM1 ITGB1 RPS21 UFD1 MYOT ADPRHL1 GPT PPP2CA UBE2L3 CAND2 MACROD1 SDHD RANBP2 SNU13 PRMT5 HSPA4 LMOD2 PGAM2 AIMP1 EIF4A1 VDAC3 PSMA4 APIP CUL2 GHITM MTX1 NDUFS5 LACTB NONO NSF MTAP CTPS1 SLC4A1 COPA CKAP4 FKBP4 TUFM RPS28 PFDN2 GDI1 LIMCH1 ATP1B1 MAPK12 USP7 SNX5 RALA SNRPD2 FABP3 CAND1 RIDA LAMP1 AIFM1 ERLIN2 MECP2 UBR4 SEC23A SQOR REEP5 ILF2 KIFBP TPR CAB39 DGLUCY ARL6IP5 UQCRC2 HNRNPR ETFA PSMA5 RASIP1 CORO6 PARP1 RABEP1 KPNB1 NMNAT3 RPS27L PRDX1 MAP4 DRG2 THAP4 GAPDH PPM1B AKAP1 GIPC1 SDHA VAPB CTSD EHD1 MYH14 TIPRL FAHD1 GAMT ANK1 P4HA1 LRRC47 ZYX UNC45B AKT2 CAP1 MYLK PSMA2 AAMDC RAP2C EPM2A MYH7B STOM CUL4A MMRN2 VAT1 RPL24 WDR11 SCARB2 HSD17B12 HAGH FABP4 UBE2K DNAJA4 CDH5 SVIL SDHB PTPA CAMK2D TMED2 SYNPO2L OTUD6B NID2 BNIP3 TINAGL1 RAB9B ASS1 PABPC4 RPS25 PTPN11 CCT2 EMD ACTN1 BGN EIF4G2 SUPV3L1 TMEM109 RPS13 FABP5 NDUFB6 MAOB AASDHPPT ATP5MK CSTB CAPZA1 SSB EIF5B SLC25A12 MYH2 MYL11 LRPPRC GSTT1 FXR1 MYL5 PDXK SERPINF2 NUCLEOLIN HNRNPH2 PPP2R5A RAB10 NPTN NDUFA7 GSTM2 PTBP1 NUTF2 ENSA ECHDC3 P4HB UQCRC1 EPDR1 PPM1A MYOZ2 VPS28 CP CFL1 RANGAP1 HINT2 CAMK2G PANK4 EIF2S2 LIMS1 YBX3 LTF FHL1 PRDX5 MYOZ1 THBS4 MTX2 TMEM38A MIMS1 TNNC1 DCTN4 GALK1 ACAT1 SF3B1 PCBP1 SERPINF1 ANXA6 VARS1 TBCB CLTC PFKFB2 RPS16 ORM1 MACROH2A1 ALDH1A1 ENDOG ATL2 GNB1 GPD2 LETM1 CSRP1 PDHB NRAP PSMC3 SGCA FSD2 ITIH4 PGK1 PSMD2 CDC37 ATP2A1 SCRN3 CCT4 NDUFS8 PRPF8 MGST3 NAP1L4 NDUFS4 LRPAP1 ERGIC1 PLG STXBP3 RMDN1 TMOD4 PRDX3 RPL21 LANCL2 COQ5 SUCLA2 PSMB1 CA3 RHEB RPS8 PROB1 MVP SGCD MYH10 TCAP NNMT DDAH2 RRBP1 RPS19 DPP3 LMOD1 ALDH5A1 BTF3 LPP SNTB1 ITGB1BP2 UGGT1 ADRM1 SYNE1 PPP1R3A AGPAT3 VDAC1 COPS4 ITGB3 MYLK3 CACNA2D1 AOC3 SLC25A4 BDH1 MICOS10 PLEC YWHAB CAPN1 ATP1A1 RPL3L BPGM UTRN MT-CYB DYNC1I2 AZGP1 DDX17 DCPH1 APEX1 RPA1 SEC13 RPL27 IARS1 RPS17 PDAP1 SERPING1 SEPTIN7 ANKRD2 EML1 CAVIN2 COPS8 PSMD14 EEF2 RYR1 PMPCA IGFN1 RRAS2 SEC22B RTCB CAMK2B SRP68 SNTA1 LDB3 CCDC127 UBE2V2 FERMT2 PITRM1 CCDC124 SQSTM1 ENO3 AP2A1 PPP2R3A ARL8B RPL35 HPX CS RPLP0 SCP2 SPEG MYH1 TSN ACTN2 PLGRKT FECH LSM8 GPS1 CAST RUVBL2 PSMB6 PNP CKAP5 DAD1 SCFD1 MYL3 PPIL1 AP1B1 ARF4 RBM14 IQGAP1 CHMP6 RBM17 PHKG1 ERI3 ATP6V1F PACSIN3 DPT EIF1 HEBP2 LMNA FDXR CA1 SERPINB1 LYPLA1 CAV3 PSMA6 ATP5MG CAMK2A SFPQ FBN1 TGM2 IMPA2 VWF HOMER3 SNRPA ARPC4 MB NT5C3A ABLIM2 FGG SYNCRIP FILIP1 PRDX6 DHCR24 ESPN ABHD16A ATP5ME DTNA PANK2 MYPN MDH1 NDUFA9 CDS2 ANXA11 CD59 CCT8 HSDL1 COMTD1 OBSCN PPP1R14C ESYT1 EIF3J TRAP1 HNRNPM H1-10 DNAJB4 CHMP1B SCO2 TUBA8 TNNT1 EIF3D VPS35 KTN1 BCL2L13 PRDX2 TECR AMBP LDHD NUP93 CSDE1 SELENOO DYNLT1 SART1 PHKB EEF1D PBDC1 MRPS27 JCHAIN NDRG2 RRAS SCCPDH GSTM3 ARPC5L GANAB ILF3 DMD PTCD3 HSPB3 C4BPA GMPR PLS3 OTUB1 PYGB SOD2 TOLLIP GBP2 MYO18A SSBP1 SFXN1 HSPB1 DCAF8 RPL14 SERPINH1 MRPL12 CAVIN1 ACADS ATAD1 CRIP2 UBE3A PELO CRIP1 EGLN1 MYH8 GRPEL1 RPL34 EIF4A3 STIM1 PIP4K2B NPEPPS YWHAH NAXD HBG1 HSPE1 MPI EIF3M H2AX TMED1 FLOT2 TRIM55 TRIM32 PHB2 APOOL MCEE HNRNPL IDH1 SPARCL1 ALDH1L1 PEPD SSPN RAB2A HOMER2 SOD3 TXNDC5 TAGLN2 TMEM143 MYOZ3 LTA4H NDUFA11 G3BP1 LAMB2 APOH HSPA12B SPTBN1 RPS15A PA2G4 EMC1 LSS GPI S100A10 LYPLA2 PPIL3 RAD54L2 SMTNL2 RAB1B LUM SAR1B COQ8A VBP1 EIF3G NME3 SERBP1 PCBD1 CYB5R3 MAT2A RCSD1 TOMM20 MYOM1 RCN1 GRHPR PDCD5 LRRC39 GLRX3 G3BP2 NOP56 MTDH DNAJB12 PLAA PECAM1 PSMB7 BOLA2 COPS3 NAA10 RPL11 CMAS CBR1 TMEM65 PGM1 MT1X XIRP1 RTN3 EIF3I MDH2 AARSD1 UBE2D3 CALU HBS1L PLIN5 AP2B1 LAMA2 MAP2K4 TBC1D17 NIPSNAP2 PRKG1 AP2M1 SNCA MYL1 ATP2B4 HINT1 HMGN2 BZW1 SELENOW SLK NUMA1 TPT1 FLNB HDGF BLMH COL15A1 PITHD1 NDUFS2 SUOX CRYZ UBE2R2 SUCLG1 BANF1 S100A1 PDP1 HK1 SORBS2 SRP9 PDLIM7 IDH3G UBAC1 COX6A2 GRB2 SMC1A UQCRQ ATIC RPL27A FLNC APOO RPL7A AGRN RAB1A GBE1 TMED4 IAH1 RILP ESD ACSL1 HK2 ACTR1A HRC APOA4 TJP1 ATP5F1B GSS TNNI2 RPS23 HMGCL CALML5 RBX1 H3-3A TPPP GLUL COQ6 TPM3 CFH HECTD1 DCAF6 MYLK2 ACTR1B KCTD12 HMGN1 DBNL NIPSNAP3B MAGED2 SYNGR2 AHCY HSP90AA1 RPL19 PPP1R27 DCXR MYBPC2 ALAD ASB2 USP9X ALDH1B1 UBA3 RPL36 DNPH1 JUP AHNAK UBE2O CES2 IST1 PRKACA PSMA1 SERPINA3 TNXB PSMB2 HSPB8 VPS25 PFKM TF CMYA5 C1S ELOB CALR PPP3CA NAMPT RTTN PDIA4 DNAJB2 MFF TMX2 RPL8 RGS10 SPR APEH PSMC4 ITIH5 PFN1 TMEM43 NDUFB7 BLVRB CPT2 DRG1 DHRS7B PPIF PSMC1 JAGN1 MAPRE2 ANXA4 PLIN1 TNS1 STIP1 NAPRT ANK3 GPD1 TOR1AIP1 COX7A1 HARS1 RBBP7 S100A8 CCT6A TMEM131 GCDH XRCC5 A2M GMFB HSPD1 RAD23B KLC1 SH3BGRL OGDH DES DUSP3 DLD YKT6 MRPS9 ATL3 TPP2 NDUFA13 NUCB1 NLRX1 VTA1 KARS1 RPL23A SNRPD3 FBLN1 PDK2 SEC24C LAMA4 ADPRS CACNG1 HADHA PPP2R2A BAG3 SH3BGRL3 GSTM1 RPL4 DECR1 VIM NAA50 ASAH1 HLA-DRB1 COPB1 TRIM72 WARS1 MYH9 PPBP HSPB7 GNAS CUL1 NARS1 GPX4 PSMD10 NBAS HP1BP3 PTMA DDX6 PSMC5 SLC25A5 KHSRP ART3 KPNA4 C1QBP HMGA1 TXN TPI1 PYGM PFDN4 TMEM11 ALDH6A1 MICU2 MYL6 DNAJC11 ATAD3A PTMS MAP2K6 GSTK1 CCDC9B PHB1 PDIA6 MYL2 H4C1 EIF3B SAMM50 ACSL3 ACADSB SGCG TXNRD1 ACOT13 EIF6 SUN2 PSMD8 SERPINA1 HIBCH ME1 COL18A1 PBXIP1 EHBP1L1 SFN RPS14 SYNPO ERP44 ADIPOQ OPA1 HBD ETFB LRRFIP2 TPM4 DSC1 ECH1 SACM1L EIF3H RAN MYL9 NDUFB5 SETD3 UBE2M GNAI2 PSMA7 SMYD1 PLCL1 NAPA RPS27A RPL12 NEXN F2 MRPL40 MYH6 GLO1 SRP14 NDUFB10 DNM2 MCU TMEM205 RPL22 RPS7 STAC3 USP24 ARF5 CA4 CPA3 ERAP1 TMX1 BLVRA PGAM5 COTL1 FHOD1 NPM1 PGRMC2 ILK EIF3A MYH7 MRPS5 JPH2 STX4 EIF4A2 RPS15 RDH13 LMCD1 DCN NME1 FLNA FARSB PRR33 TST HMBS C1QC EPB41L2 DUSP28 LMAN1 SERPINC1 AGO2 ATG4B KPNA3 LEMD2 HSPG2 SUN1 MRRF LANCL1 COQ9 XRCC6 NDUFS1 OPLAH EHD2 ROCK2 TMOD1 KNG1 EPB42 XIRP2 VPS36 DHRS7C VPS29 MAVS GALM GC RCN2 SLMAP UBA1 CMBL FTH1 TWF2 PPA2 CASQ1 YWHAZ HSPA9 CHMP4B DDRGK1 CLIC1 CACNA1S ABCE1 RPL13 LSM2 NDUFV2 PPP2R1A STOML2 ACO2 ACTN3 HHATL PSMD7 NIT2 DAP3 ABRAXAS2 HNRNPA3 COL1A1 USP13 BST2 MAPK1 CUL5 VAPA NDUFS7 ALDOA SLC25A20 ACO1 CYC1 FKBP5 PRKCQ HSP90B1 HMGN4 NES NDUFA5 MYH13 AKR7A2 PARP10 NXN ADH5 NDUFA10 ACTN4 MLEC CAVIN4 EDF1 ABCF1 PACSIN2 SLC25A3 CLIP1 RPL35A EIF3L SPTBN5 STUB1 CORO1A PTGES2 MTARC2 SGTA TXLNB ETHE1 ACP1 MCCC2 BCAM PPP1R7 H1-5 PTGR1 HNRNPA0 IDE MICU1 DLAT MAP3K20 IPO7 PPP3R1 DYSF YWHAG APOE CKM ACLY FLOT1 MRPL43 HMGB2 B2M MMUT MYH4 MAP7D1 TXNL1 TNNI1 CISD2 RTN4IP1 COA6 NDUFB1 TRIP10 ARPC2 ISOC1 COX6C PSMD6 UBE2G1 LAMA5 MRPS26 SMS MFN2 THRAP3 VTN YWHAE RPN2 CROCC MPST NSFL1C CARS1 NUP62 ATP6V1B2 SHMT1 ELOC HNRNPAB TPPP3 NEB MYO1C DHX9 GFM1 SF3B2 ATP5F1D RAP1A OSBPL1A WDR1 NUDT3 PTGES3 DCD HTATSF1 APOD RYR2 MMP9 SLIRP FAH CHCHD3 CTTN UBE2I TNNT3 SCRN2 NDUFA6 RPL9 BIN1 PIN4 RPN1 FN1 TM6SF1 GGCT SMIM13 TACO1 CACNB1 HSPA2 TUBA1B CYRIB RACK1 TRA2B PHKA1 UCHL3 NAE1 COX7B LZIC MT-ND4 LONP1 VAMP2 SOD1 DPYSL3 LMNB2 ACACB MAGT1 RPSA CALD1 BKGD ADHFE1 GLRX5 RPLP2 NLN GLIPR2 VPS4A EIF4B NQO2 PRKAR2A PPP3CB TIMCC NDUFB9 AQP4 HNRNPH3 NDUFA2 TIMM50 PSMC6 M6PR AK3 PDLIM3 APCS MSI2 APOC1 RPS20 SRSF2 ATPAF2 DDAH1 PURA NCEH1 UBAP2L CLASP2 HRG FN3KRP PUDP DPYSL2 PPP1CA RTCA CAPG ENDOD1 SUB1 AP1G1 DCTN2 TTN SPTA1 AGL MTHFD1 S100A4 CLINT1 H1-2 TLN1 BCAT2 RDH14 NACA PABPN1 CHCHD7 AKAP12 NDUFS6 COA3 RTN2 ATP1A2 DNM1L RAB5C SURF4 DCPS TALDO1 NHEJ1 SLC16A1 COX7A2 HACD1 LMO7 PRELP PGAM1 EPRS1 TFAM SYNJ2BP NIT1 UCHL5 MAPT ACSS1 HNRNPF PARK7 HADH IMPA1 PSMD13 CHTOP SORBS1 IARS2 SELENBP1 PCBD2 COMT ATP5PO ALDH2 TRIM54 LDHA PAICS NEK9 FGB IDH3B CNOT12 ATP5MJ EFEMP1 COX6B1 GOT1 TOM1 RPL23 FARSA ECI1 TPD52L2 CLUH FBLN2 TMPO MFAP5 HNRNPH1 UBE2V1 NAA15 NPLOC4 FGA OSBP ALDH4A1 OXCT1 JPT1 FBP2 ETFDH BCAR1 HUWE1 ADK TAGLN CASP14 SLC2A1 RNF123 RPL13A MRPL49 RPS12 USP14 TRIM28 COX5B MCCC1 CTNNB1 MATR3 KLHL41 IBA57 HSPB6 PSMC2 ACADM TKT MECR NOL3 PPP1CB AKR1C1 UQCR10 COQ7 TATDN1 PLPBP CPNE3 LAMB1 USP15 APOA1 DYNC1LI2 PAFAH1B1 CENPF MYBPC1 FYCO1 C3 LAMC1 MYOC STARD7 HDDC2 SYNC QDPR FREM2 HNRNPA2B1 ACADVL PRDX4 RPS29 CUTC NAXE TCP1 EIF3K MT-CO3 TNPO1 C10orf71 ATP5IF1 SNX2 SESN1 PDIA3 NT5C1A EML2 SERPINB6 MIEN1 SPRYD4 MYH15 ACAA2 MAP2K1 COBL FDPS RAB21 COX7C COL1A2 CDH13 PTRHD1 RSU1 RPL30 TMEM126A ASPN EIF4G1 PPA1 ATP2B1 SIRT5 PGP PCCB PDCL3 COMP MAPRE1 HSPB2 UFL1 COPS7B BTF3L4 NHLRC2 SNX3 CCT3 VCP PSMB5 SMTN AFG3L2 UCHL1 TMED10 SLC44A2 ACTR2 SSR4 CLU AMPD1 AK1 CD36 NID1 PALLD HBA1 PSMD9 ABHD14B RPL15 PARVA COQ10A RAB14 PPP5C EIF4E MEMO1 PSMD1 CRYAB TMA7 FUBP1 DYNC1LI1 OXSR1 ALDH7A1 S100A13 H1-0 SPTAN1 PRKAR1A SYNPO2 NDUFB4 MARCKS MYOM3 AKR1B1 C9 ESYT2 CBX3 TMEM38B PFN2 DENR STT3B CLPB TSPO MAP2K2 RPS9 NDUFA3 MUSTN1 EIF2S1 CMPK1 SPTB PTGR2 OGN HINT3 CAV1 HSD17B4 SETD7 SUCLG2 DIABLO NDUFB11 RPS4X AHCYL2 APPL1 IDH2 ACSF2 NDUFA8 ECI2 HSP90AB1 QKI TXNDC17 HOOK3 PCNT LMNB1 COX5A COL4A2 PCNP COX17 CYCS DDOST PLIN3 COPS5 HEBP1 RTN4 ADSL DUSP29 MLYCD MYH3 CENPV ALDH3A2 PCYOX1 CST3 FAM120A ALYREF BSG ITGA7 ITIH2 PREB JSRP1 DNPEP STBD1 CAPZA2 CSE1L CISD1 GPX1 OLA1 PERM1 PRKCSH ARHGAP1 LNPEP RTN1 TLN2 DHRS7 EIF5 RABGAP1 CAPZB GNPDA1 RPL18A CHCHD10 HSPA5 PSMD3 CNBP EPHX1 MRPS15 C1QB TOMM70 HSD17B8 HSDL2 F13A1 NAGK NUDC RPL10 MTM1 ALDOC ACTB EEF1G ECHDC1 PEBP1 COQ3 SMTNL1 RPS6 STRAP EIF4H HOMER1 EEF1A2 NOS1 COPS2 CA2 ANXA3 PSMA3 RNPEP OPTN MRPS18B ALDH9A1 TUBB4B TACC2 PSMD4 KGD4 NT5C MAP2K3 SLC16A3 AQP1 PRXL2A FUS DCTN1 SKP1 STAT3 ACTA1 ABLIM1 A1BG UQCRB LGALS1 RPL18 GLOD4 DARS1 MTPN CCT7 MLIP HSPH1 SARNP ALPK3 PSMD12 COL14A1 CMA1 GCSH COASY BCAP31 RNF114 LARS1 DNAJB6 RARS1 DBI GSTO1 VDAC2 ENOPH1 TRMT10C TPM1 TGFBI MRPL3 PRKAG1 IVD TIMM21 CZIB BCAP29 FKBP3 PPIA COX4I1 PFKFB1 RPS3A SMYD2 CDK5RAP3 DYNC1H1 DNAJA2 KLHL40 GSR TSG101 PRMT1 NDUFAF2 FIS1 PLIN2 SYNE2 PDHA1 VCL PVALB RDX CYB5B CFL2 SGCB CCS ATP5F1A COL5A3 HADHB AGT SFXN4 PARVB PRKRA ITGA9 PKM RPL6 ASPA EIF3E ANXA5 ANXA1 S100A9 NIBAN1 MMAB HNRNPU MYH11 FUNDC2 NDUFS3 YWHAQ GYS1 COL6A1 CSRP3 PLCD4 CANX CTSG KIF5B ACY1 TFRC GPD1L COPS7A FHL3 MTCH2 HNRNPD EPS15L1 CNDP2 RPL7 ZC3H15 DAG1 MYBPH LAP3 COL3A1 RPL32 APOL2 RPL31 PADI2 CKMT2 UBXN1 DLST NDUFAF3 ATOX1 PSME2 DHODH USP5 SRSF1 GCLC EEA1 TRDN SH3GLB1 ITIH1 BAG2 UGP2 AIMP2 PSME1 CAPNS1 CLIC4 PGD CYB5R1 CTSB WNK1 ATP5PB EZR ECHS1 PCCA PNPO DSP SDR39U1 ATE1 EEF1B2 HNRNPDL ECPAS PITPNA L2HGDH H6PD SAFB TBC1D4 PRKAB2 ANXA7 RPS11 CASQ2 SLC25A11 AARS1 IMPDH2 LASP1 HLA-A RAB7A RPS3 ERP29 TMX4 FTL TMLHE CAPN2 HNRNPK RPL26 CRAT LYZ GPHN CDV3 DNASE1L1 THOP1 USP47 PCM1 ACOT9 RPL10A CAP2 SNX6 IDH3A PDHX BAG5 APOBEC2 NDUFA12 TPM2 TMT1A RPL5 SYPL2 DDX1 COPG1 RPS2 GYG1 SBDS NNT FITM1 AHSG AKR1A1 SEMA3C NEDD8 CYB5A RANBP1 CUL3 PDLIM1 MAOA PGM5 COXFA4 HIBADH SRL PDCD6IP SNCG PLIN4 PCYT2 MYL6B RAD23A NIF3L1 ATP5F1C TSLIG3A TFG PPM1F MSN LDHB CHP1 NDUFB3 RAB5B TTR PCMT1 IPO5 EMC8 LMOD3 RPS6KA3 GOT2 IDI2 YBX1 EPN1 PPP1R12B PDLIM5 RPS5 PSMB4 ERH CAT ACTR3 TNFSF13B GDI2 DYNLL2 COL6A3 HLA-DRB5 CDC42 APOB EPB41 SND1 DDB1 NDUFB8 HBB PRKAA2 C4B H1-4 TNNC2 HSPA8 PSMD11 TUBA4A COL6A2 CRKL RAB18 MT-CO2 CARM1 JPH1 ABHD10 BZW2 CCT5 DEPTOR MPC2 ENO1 MYOM2 KLHL31 USO1 OCIAD1 LRRC20 IMMT TUBB FH TTC1 TMEM97 TIMM9 RRAD CKB CLIC5 PREP PM20D2 YARS1 ACYP2 AK2 CFB RECQL UBXN6 RAB5A RPS18 RPL17 RBKS ADSS1 NDUFV1 NEK7 DNAJA3 METAP2 CAPN3 PPIB TBCA XPO1 ATP2A2 RPL28 ARHGDIA GSTP1 FKBP1A NPEPL1 CBR4 TIMM44 PIN1 ACSS2 SMPX PMPCB FN3K CAVIN3 SH3BGR

Column: ACEL-23-e14098-s006.xlsx-Primary_aging_genes_Prot_mRNA-Gene_symbol
Genes (193): RSKR SLC25A3 RAI2 HNRNPA1 UQCRB UBAP1L TRIM65 WWP1 SUCLA2 SSB DECR1 HSPA2 SF3B2 ZSCAN5A KHDC4 DDX55 LUC7L3 NPM1 DCLRE1C E2F3 SUCLG1 PSME4 GALNT17 SLC14A1 CPPED1 PDHB GABPB2 ARVCF CMC2 N4BP2L1 AVPI1 PTGES2 ZRANB1 RBM5 SCRN3 ETF1 IL17RC CHCHD3 GOT2 RAB21 SDHB PPM1A SET SAFB CAVIN4 PFDN4 AGAP2 ATP5F1D MRLN ART3 NDUFB6 ATP5MK CENATAC XPC CASP2 SFPQ ETFDH PLIN4 HYI COA7 HSPB2 CZIB RBMX RNF130 MMADHC MT-ND2 PDAP1 POMC CKMT2 ZNF224 APOO STAU2 ARHGDIA AKR1A1 TEFM ABI2 LRRC66 DNAJC5B NINJ2 RAB5IF RADX RTN4IP1 HDGF SORBS1 NDUFA10 TARS1 ATP5F1C TMEM88 ZNF616 UQCRC2 AHNAK CYC1 MTRF1L PRDX1 FAM222B SLC26A11 FAM171A1 TIMMDC1 MSANTD2 HNRNPK AIFM1 DPM1 LONRF1 CRLF1 NDUFC2 AMN1 GSDMB NT5C2 ZBED1 DPH3 VSIR CLCN4 SRP9 ST13 SLC25A4 ZBTB43 NDRG4 NDUFA9 SDHAF3 IQSEC2 NSFL1C IMPDH2 NDUFA6 RAD52 ANKZF1 IMMT ATP5PD NXN PAAF1 PUDP MINDY3 CYRIB CDC37L1 EID2B SIRT7 SNRPN SLC25A44 MAPK8IP3 EMCN YWHAE IRX3 SRSF2 HTATSF1 ZNF785 HNRNPM HNRNPA2B1 NSMCE1 SPATS2L INMT PDHA1 SMIM12 EIF4H DHRSX SYNM AACS CTNNBIP1 IGF1 DNAJB5 HNRNPC PPP2R2D UQCRFS1 FLYWCH2 PPARGC1A UQCRC1 HSPB3 PACSIN3 FKBP1A CADM2 TMEM150A SLC25A11 HMOX2 STAMBP EGFLAM COP1 SCAI METTL21C CXorf38 DIMT1 PDSS2 NIPAL3 RAB2A SRSF1 MPHOSPH8 DDB2 SAMM50 AGBL3 ATP5F1E HMGA1 DHPS ERBB2 DDAH1 LIG1 MRNIP

Column: ACEL-23-e14098-s006.xlsx-Primary_aging_genes_Prot_mRNA-ID_Ensembl
Genes (192): CZIB ABI2 CADM2 EID2B COA7 HTATSF1 MPHOSPH8 DNAJC5B PPARGC1A RBM5 NIPAL3 PDSS2 DDAH1 CDC37L1 ANKZF1 DIMT1 LONRF1 SORBS1 NDUFA9 FLYWCH2 INMT PDHB E2F3 ARVCF NSMCE1 WWP1 PPM1A SAFB PAAF1 CTNNBIP1 ST13 NT5C2 CENATAC POMC EIF4H UQCRB CAVIN4 GABPB2 IMPDH2 MAPK8IP3 FAM222B NDUFC2 IL17RC HDGF SRSF2 SCRN3 PDHA1 AIFM1 NXN DCLRE1C CYC1 HNRNPA1 YWHAE SDHAF3 SMIM12 HNRNPM SUCLA2 SRSF1 ETF1 TEFM STAMBP SLC25A44 NPM1 PTGES2 HYI RAI2 RAD52 MTRF1L UQCRC2 HMGA1 SPATS2L ZBTB43 PSME4 CYRIB AACS DDX55 COP1 APOO HNRNPA2B1 ART3 UQCRFS1 AHNAK EGFLAM ZNF224 PDAP1 SRP9 MMADHC SAMM50 DPM1 SLC26A11 SET RAB21 ZNF616 DECR1 SUCLG1 AGBL3 SLC25A4 HSPB3 ZBED1 SFPQ TMEM150A SCAI SYNM DHRSX ZNF785 DNAJB5 IRX3 HNRNPK CHCHD3 SLC14A1 ATP5F1E SIRT7 SF3B2 IMMT RAB2A MRLN HSPB2 RADX SSB MSANTD2 PFDN4 UQCRC1 ETFDH CLCN4 SDHB IGF1 FAM171A1 STAU2 RSKR EMCN PRDX1 AVPI1 NDRG4 DPH3 FKBP1A GSDMB GOT2 XPC LUC7L3 VSIR AMN1 PUDP NDUFA10 SLC25A3 SNRPN CRLF1 RNF130 GALNT17 ZSCAN5A NDUFB6 ATP5MK PACSIN3 HMOX2 CKMT2 ATP5F1C TARS1 RTN4IP1 MRNIP NSFL1C ZRANB1 LRRC66 ATP5PD HNRNPC HSPA2 ARHGDIA LIG1 AGAP2 TIMMDC1 KHDC4 MINDY3 ATP5F1D NDUFA6 NINJ2 ERBB2 IQSEC2 TRIM65 SLC25A11 CXorf38 METTL21C UBAP1L DDB2 TMEM88 DHPS RBMX CASP2 AKR1A1 CMC2 PPP2R2D RAB5IF N4BP2L1 CPPED1 PLIN4

Column: ACEL-23-e14098-s002.xlsx-Predicted_TFs-Unnamed_0; ACEL-23-e14098-s002.xlsx-Predicted_TFs-Unnamed_1
Genes (88): SOX18 JUND SNAPC4 MAFG NR2F2 BACH2 ATF4 ELK1 ZNF432 SP100 DBP SOX7 STAT5B FLI1 SMAD2 ATF7 FOSB MAFK FOS ERF MSANTD3 AR ESRRA SFPQ SMAD5 ETS1 ZNF528 NFAT5 ZNF573 STAT1 NR3C1 TCF4 ZNF787 BACH1 FOSL2 ZNF385D ATF3 RELA GMEB1 NFIL3 NR2F6 STAT5A NR3C2 ESRRG CREB5 ZNF211 XBP1 E4F1 ZNF44 BCL6 NFATC1 NFE2L1 ZNF461 ATF2 JUN THRB STAT3 NR4A1 GATAD2A ETS2 ZFP64 TBX1 GBX1 NFATC4 SMAD3 BBX ERG CEBPG NFATC3 YY1 GMEB2 RORC MSX1 NFE2L2 MZF1 ZNF77 ELF2 ARX JUNB ELK4 JDP2 ZFP90 ZNF436 ELK3 ZSCAN30 ELF1 ESRRB PAX7
